Paper: PMC10045083
Source: Rummagene, which extracts columns of genes from supplementary tables. Genes are given as human symbols even where the study used another organism, and not in the table's order.

Column: biomedicines-11-00868.nxml--Description
Caption: mRNA levels were significantly connected with immune inhibitors, as shown in Figure 6 and **Table 3**  Correlation analysis between ADCY7 and related genes and markers of immune cells of CESC in the Tumor Immune Estimation Resource (TIMER2.0)CD8+ T cellCD8BT cell (general)CD3ECD2B cellCD79AMonocyteCD115 (CSF1R)TAMCD68IL10M1 MacrophageIRF5COX2(PTGS2)M2 MacrophageVSIG4MS4A4ACD11b (ITGAM)CCR7Natural killer cellKIR2DL3KIR2DL4KIR3DL1KIR3DL2KIR3DL3KIR2DS4Dendritic cellHLA-DQB1HLA-DRAHLA-DPA1BDCA-1(CD1C)BDCA-4(NRP1)CD11c (ITGAX)Th1STAT4STAT1IFN--γ(IFNG)TNF-α (TNF)Th2STAT6STAT5AIL13TfhIL21Th17IL17ATregCCR8STAT5BTGF-β (TGFB1)T cell exhaustionPDL1(PDCD1LG2)CTLA4LAG3TIM-3 (HAVCR2)GZMB
Genes (32): STAT5B, KIR2DL4, MS4A4A, CD2, KIR3DL3, IL13, IL17A, CCR8, STAT5A, STAT1, CD3E, HLA-DPA1, STAT4, CD8B, CD68, KIR3DL2, KIR2DL3, STIM1, CCR7, IRF5, VSIG4, LAG3, IL21, KIR2DS4, CD79A, STAT6, HLA-DRA, CTLA4, HLA-DQB1, GZMB, KIR3DL1, IL10
